Paper: PMC5418577
Gene lists read by software from the paper's tables and supplementary files (Rummagene). Names were converted to human gene symbols, whatever the organism studied; row order is not kept.

Column: ncomms15132.nxml--Gene
Caption: mouse primers were used without requiring species-specificity (Table 2). Human-specific primers were also used (**Table 3**)  Species-specific human qPCR primersSLC1A2SLC1A3AQP4RPL13AHES5HEY2
Genes (6): HES5, RPL13A, SLC1A3, AQP4, HEY2, SLC1A2
